Source: Rummagene, which extracts columns of genes from supplementary tables. Genes are given as human symbols even where the study used another organism, and not in the table's order.

Genes (5): IL10, IL6, IL6R, MMP3, TNF
Column: 10753_2018_Article_901.nxml--Adipocytokines
Caption: TGFβ released by ScAT obtained from RA patients raised markedly upon IL-1β stimulation (Table **4**)  Comparison of Reactivity of Articular Adipose Tissues (AAT) and Subcutaneous Adipose Tissues (ScAT) from Osteoarthritis (OA) and Rheumatoid Arthritis (RA) Patients to Proinflammatory Stimulus (IL-1β)OATNFIL-6IL-1RaIL-10TGFβCCL2/MCP-1CCL5/RANTESMMP-3

Paper: PMC6394603
